Paper: PMC11092262
Source: Rummagene, which extracts columns of genes from supplementary tables. Genes are given as human symbols even where the study used another organism, and not in the table's order.

Column: 13046_2024_3040_MOESM1_ESM.docx-0-Gene_names
Genes (80): RPL13, RPS16, HBA1, MYL12A, ACTC1, KRT5, RPL6, KRT16, RPS3, H2BC13, ELAVL1, RPS18, RPS11, KRT14, HRNR, RPL18, RPL24, ATP5F1C, MIA3, RPL10A, RPS4X, RPS15A, RPS2, ILF2, LMNA, CKAP4, HNRNPM, H1-6, YBX1, RPL13A, H4C1, KRT6A, KRT10, KRT2, COL18A1, HNRNPA3, RPL15, EEF1A1, TPM1, FUS, RPL12, ANXA2, TPM2, ACTB, PLEC, LGALS3BP, ZNF688, HBB, HSPA8, COL3A1, MYL6, POGK, RPL7A, KRT1, KRT9, MYH9, RPLP0, VIM, NPM1, HNRNPC, H2BC5, H1-5, RBMX, HNRNPA2B1, RPS25, RPL3, RPS19, YTHDC1, HNRNPA1, RPL17, SUB1, MACROH2A1, TPM3, RPS9, RPL4, HSPA5, RPL19, MVP, ALB, DCD
